Gene lists read by software from the paper's tables and supplementary files (Rummagene). Names were converted to human gene symbols, whatever the organism studied; row order is not kept.

Genes (2115): ZSWIM6 PSMB2 AGMAT RNF144A TRIM5 IL32 BICRAL POTEM F2RL1 DBT SUMO1 MANF DSTN WASL RASSF5 CD3G HACD2 ZNF436 SFI1 CIC BIN1 CIAO2A LUC7L3 MAP4K1 ARF1 ZNF699 EPG5 ATG14 BRD1 ICOS DYRK2 RNF149 DDX3Y MED28 PPP2R2B USP9Y SMARCAL1 HERPUD2 VPS28 FERMT3 CCNG2 TOX4 DYNC1LI2 CLIP3 UBE2D2 GPBP1 NDUFS7 DNAJC25-GNG10 E2F6 SIRPA YWHAG MED1 ATP23 SCFD1 SAP18 PPP1R12C KIF21B KLRC3 HNRNPU PHIP GNGT2 MAP3K2 CDK10 PLPP1 FYN METTL2A USP8 DEFA4 DENND11 CREG1 CPNE1 TRAK2 WTAP CTSG LDLR RRAS FIBP NDUFS2 PSTPIP1 STK17B SENP7 ZNF101 ZNF544 GRIPAP1 SNRNP48 AP3S1 RNASEH2B NPEPPS SLC26A11 PHKB ALDOC UBE2A SELENOM DDX17 ZZEF1 RNFT2 LILRB2 WAPL ADRB2 HNRNPC BRCC3 FEM1A REXO4 NME1 THOC7 WWP1 CHI3L2 CNOT9 CA4 SHLD2 SMAD5 CCNC PPIB GATD1 FCGR3B UBE4B RAB5A PPM1K ADGRG3 FBXO21 SNRPC MAGOHB ZNF7 FOSL2 TCERG1 ELMO2 LPGAT1 XPO6 SNTB2 CDC42SE1 PTPRO COQ8A NAA35 STK35 ALYREF NPHP3 PKN2 TNFRSF13B LRRC59 ALKBH3 MTFR1 APH1A ZNF280D COMMD10 POLR3H MGAT4B PLEKHB2 SLC25A23 GNPTG SAFB2 TANK NOP2 TSPAN14 P4HA1 RFWD3 UNG DIDO1 MKNK2 H6PD RGL1 DGAT2 PLAAT3 DLD CCDC102A UCHL5 SLPI RANBP10 PHB1 SUB1 ING2 ATP2B1 HAL ANAPC1 ISM1 KLHL28 SELENOS YBX1 APOBEC3F CISD1 ATF4 PUF60 DFFA RABGEF1 PFAS POLA2 CYTH1 EIF1AD PRIM2 MS4A3 ZNF784 NGLY1 USP33 EWSR1 MYO9A SFPQ ARFGEF1 ZNF513 GIT2 BST2 ACOT7 ATF6 GNB5 IL33R SUGP2 TSR1 ELOVL1 PCYOX1L NARS2 ALDH18A1 FPR3 TMED3 IL1R2 TRIM52 BIN2 SP110 EXOC7 RERE RBM26 VARS1 NCF4 MAGOH ZNF395 TRNT1 SGSM1 LPP RAD51C DCTN6 SIPA1L1 GATA2 RALGDS DCAF7 ARID5B SERP1 TMEM205 PHYH EXOSC6 RELA BECN1 ATP6V0B PDHB RTL8C OSTF1 SHPK ZC3H7A EED CCT6A UBA3 DENND4A SATB1 STX5 SETBP1 PCM1 IFI35 F2R MACO1 HSDL1 MME RNF166 SLC67A1 PTMA ITGB1 SMAP1 CDK7 FMNL3 CTDP1 MARK2 TREM1 QSOX1 PYGL MGAM SEC14L1 RAB12 CC2D1B LCLAT1 TRAPPC8 ARMC8 ISCU SYNE2 FEZ1 IFRD1 PRMT7 BOLA3 TELO2 CD46 ASMTL GAMT SS18L2 HK1 PUS1 ADCY4 TMED9 TAOK1 TNFRSF4 MAPKAPK2 LCK CXCR2 USP32 MRPL10 RPL7 MPDU1 CHRNA5 PSEN1 ITPRIPL2 ZNF148 INTS9 NGRN PHF5A RAP1GAP2 PHF11 MLF2 TOPBP1 CACNA2D4 ACADM RBBP7 POLR1H ARHGAP12 ZBTB44 TOPORS TAPT1 ABHD17C VAMP2 HAT1 CLC SUSD6 SERPINB1 PIBF1 ANP32A SLC23A1 PSMB6 ARHGEF1 LYSMD3 SLC38A10 DOK2 FASN JMJD1C MAGED1 BUD13 ERF SNTB1 LCOR VAMP8 ZBTB35 GSTCD ATG3 KRAS RNF130 EBNA1BP2 CCR1 GPBAR1 ADNP DYNLT3 ATAD1 CLASP2 NXPE3 RNF213 NAA60 SOX4 UFM1 LSM14A UNC45A ARRDC4 TMEM41B PRP4K CCDC71 ZNF266 ARL4C GFRA2 RPS28 CDC14A ANXA3 PLP2 SLC25A39 PTBP1 BRWD1 DOP1B ZDHHC16 PPP3CB LILRA5 ZNF106 PTBP2 SRGN CBX6 DUSP23 FAM168B KLHDC2 WDR70 ASB8 ITFG2 PDP1 LAPTM4A BTG2 WIPI1 NHP2 CPSF2 ZNF669 ATG16L1 CRCP RASSF2 LTV1 RPAP3 DPY30 MRPL43 COL8A2 PAIP1 TRIM49 TMED4 POMT1 DYRK1A RPS4Y2 CLN8 RPGR OPTN TTC4 FAM8A1 UQCR10 RPLP1 ILF3 RPRD1A CSGALNACT2 CMPK1 SLC6A6 IVNS1ABP SLC50A1 RELB ADAM8 FCF1 GSDMD ELP3 DBP TMT1A ADAM28 HBA2 PCYT2 RAB23 RRAGB ZDHHC7 CD86 ZCCHC7 TRAPPC1 NR2C1 CSNK1G2 EIF4E ISCA1 CUTA CCNJ CCDC25 NOP58 JADE2 EID1 RUNX1 BUB3 RAD21 ANXA11 GZMM ADD1 RPL23 DNAJC10 PLEKHF1 PIAS1 ABHD5 FECH STN1 WDR54 HCST PPP1R7 BCL7C EPOR SIN3B CAMK2G ZNF703 RNF121 MDC1 DSE ADI1 SF3B1 SPG21 VAMP1 CD74 BNIP3L RPUSD3 VPS37C SH3GLB2 SAMSN1 MACROH2A1 ALDH2 CD320 AZIN1 PHACTR2 ISG15 AMBP HLA-G TUT4 DOT1L ADAM15 ROCK1 ABCA12 REXO2 ARL6IP4 TRIM38 GOLGB1 FBXO32 TSC22D4 CD164 NMD3 TPRKB ZNF91 YWHAZ GATAD2B ZNF35 FES PIP4K2A GNG10 AEBP2 PIK3R4 GAA VAPA WDR37 NLRP1 CARS1 BRSK1 RASA1 POLR3F MRPL52 FUBP1 FANCD2 GPS1 N4BP2 ESPL1 WDR26 DDX54 RBM34 DNTTIP1 IFI6 RYK SLC39A3 FBXO38 HMGCL SF3B3 CCNDBP1 ALDH6A1 WASHC4 TP53INP1 ZMPSTE24 CNOT6 BMPR2 EBPL ZFAND6 RAB11FIP1 PTGR3 ERCC1 CKAP2 FTO KDM3B PDK1 CD3D TMEM79 LRRFIP2 EDF1 EIF4G2 LMNB2 CNOT8 SDHC SIRPG GOT2 DENND4C ZFYVE21 CD99L2 LRFN3 ELANE ETF1 PLSCR3 INSIG2 CLINT1 TAF15 BZW2 ZNF776 BCL2L11 EIF3A MAD1L1 DTNBP1 NNMT TLR5 ETFB CNIH4 KIAA1671 GMPPA CCDC50 MTPAP ARMCX6 SIAH2 MTF2 RAP2A NCR3 MSANTD4 ALPL SRFBP1 GNL3L LCP2 GNAI3 EIF2B2 EXT1 DPP7 PRORP RALGAPA2 ZNF830 RPSA RICTOR DAAM1 RSU1 NAPA BPHL ZNF700 JADE1 WDR12 UHMK1 CSTF3 ATG10 MTERF3 COMMD1 TMEM141 FCRLB PREX1 STXBP5 CRABP2 RNASE4 WIPI2 ADCK2 CHST12 GDI2 KHDC4 MYL12A VHL SUN2 CCT4 GMFB P2RY11 PSMA6 TMEM184B ZFP36L1 FGFR1OP2 NUB1 NFATC1 CRYZL1 CCND2 SCPEP1 OSBPL2 CTNNBIP1 SULT2B1 RAB6A SLC25A43 DCUN1D1 BCCIP TMEM150A ACLY ASF1A SCAMP1 SLC9A8 CHPT1 NAA16 CHMP4A RUSC1 NUCB1 COQ5 FKBP1A SERPINA1 TNPO3 MUTYH TRPV2 NKG7 EIPR1 UBE3B SOX8 AFF4 CTNNB1 DNAJC2 ACVR1 PSPC1 LIME1 ZNF74 SP100 ZNF653 ARF4 SH3BP5L KCNK12 PLOD3 PGLYRP1 SPRED1 FBXW9 COMMD4 ANKRD20A1 HELZ2 ZNF17 RAB27A SLC25A22 DNASE1L3 CPQ TRAPPC3 SALL3 TSN GPRASP1 CUEDC1 MRPL47 HSPA4 MCL1 ANKRD12 RAB33B RPL26L1 ZNF195 NKIRAS2 SIGIRR ITGAE CETN2 TBCA CWC22 GNAQ P2RY13 F5 PRKCB PSMC6 MPHOSPH6 CLIC3 SAP30L USP12 GORAB AARS1 CD8B H2AJ DENND6A ATP13A1 ZNF22 HDAC3 ZNF250 FARS2 LMBRD1 SLC25A42 CENPC ZC3H15 EEF1B2 PHF12 SRSF11 TMEM86B BRD10 BMAL1 RPL14 BCL2A1 TYSND1 PMPCB GSTT1 MKNK1 PIGP MAP3K1 TMCO1 ATP2A3 HLA-F ASB3 NME2 BBS9 ARHGEF10 FAM13A ENG DEF8 ZNF525 PRPF3 ATRIP LCP1 DHX15 CKS1B EPAS1 SLC36A4 LSP1 POLR2F ESD CSNK1A1 SERINC3 PYHIN1 LRRN3 CS SNAPC3 KATNIP PRPF39 RPS3A IL12RB1 PEDS1-UBE2V1 GALM TOP1 ANXA2 INPP5D NCOR2 PCCB DEDD2 SERPINB9 EXOSC5 ERP44 CMTM3 FGA ATXN2L CCDC86 ARHGAP11A LLGL1 ZNF573 SLCO3A1 H1-2 ZBTB11 ATG5 BTN2A2 SMYD4 CD79B MED30 IFT38 RAB29 VPS33B TRIP12 LYAR LRBA HMBOX1 RPL13A PPP3R1 VPS11 ATP5PB CLK3 ATP6V0E2 CCDC92 AMY2B CCSER2 RNF34 KMT2E BCL2L2 PEMT PDE4A GRAP GAR1 PDE8A CLTC F11R AGTPBP1 DNAJB12 GPR174 GPR18 PDGFRB TAF9 CDC23 PIK3R2 PRDX4 MPP1 STRN4 PPAN BCL2 CELF2 SNRPD2 VBP1 PGP BATF HDDC3 PEX11B CSNK1D IQSEC1 DCLRE1C REC8 GNPTAB FLCN HINFP NSMCE1 CYP4V2 SLC12A6 G0S2 ZNF136 PDCD10 GOLIM4 MTHFR SECISBP2L NDUFA3 EZR SRBD1 LGALS9 FLT3LG ASCC3 DEFA3 TLE4 ENO1 MRPL14 BBS4 SSR2 VCPIP1 MTFMT BCL11B NCF2 INTS6 EXOSC1 DHX40 NOP56 OCEL1 MOB1B FHIP2B FBXL6 RASSF1 NRBP1 RMDN3 ARPP19 CEP95 IKZF3 GBF1 RAB5C ANXA1 RAP1A TTC7A CKLF SF1 PNPLA7 LMBR1 RPS10 CALHM1 GZMB NUAK2 THOC1 SOAT1 RPP21 RHBDD1 FCGR2A TUSC2 KLHDC8B TTLL3 TFCP2 CUX1 NMT2 SLC3A2 CCL5 FGL2 PCBD1 RGPD2 SFXN4 MAN2A2 GTF3C6 MOB3C TTC32 ATG12 ITGB3BP LONP2 RNPC3 ZBTB2 POLR3B ATP6V0A1 ATP6V0C TMEM101 PSRC1 DUSP11 MRPL3 TLK1 CHKA BSCL2 ZNF679 H4C14 RASGRP2 SF3B6 HERC3 MRPL16 HNRNPLL SLAIN1 ANKMY1 MAD2L1 PTCD1 FABP7 PIGB GNRH1 SLC25A44 SGF29 EPSTI1 ZC3H4 MLH3 NAA50 PCBP2 YWHAH BOP1 BCL2L13 MAPK13 ECHS1 CEACAM6 CYB561 ITPRID2 PPIA LAIR2 NUP50 PPM1A CFAP44 FAM174A THUMPD1 ZBP1 TRAPPC2L RAB40B TNFSF13B MMP9 DNAJB2 P4HTM USF2 ADSL TBP CYP4F3 NT5DC1 ERI3 CMTM4 BCS1L CCAR2 MSRB2 STAU2 PPIG MRPL24 ARL6IP1 DCUN1D4 CD81 TSEN34 PITPNM2 PABPC3 TTLL12 RRP15 CCT7 AKAP9 LRR1 ARHGEF7 CNGB1 STYXL1 TK2 PRKD3 MTA1 SPAST HMGN2 ZNF213 HMGXB4 LRRC14 TMEM208 ZNF451 HERC1 NEK3 GBP1 PDCD2 PIK3C3 ANAPC11 CPA3 ZNF286A TSPAN32 POGLUT1 ZNF518B FNIP1 AP2A1 ARHGAP26 CCDC28B RER1 ZNF593 TSPAN17 CMIP EIF5A2 WDR46 MS4A2 VPS41 ZNF426 DDOST CD96 SUPT6H OLFM4 SBK1 SNRNP70 ATP1B2 LMO2 SDF2L1 PABPC1 DHX58 UBE2K ANTKMT TIAL1 TRIM39 LY75 MVB12A SLC39A1 NABP2 UBE2R2 CSAD RAB43 USF1 HSPE1 FYB1 TBC1D10C SMARCD3 TUBB2A GLYR1 APLP2 PRR5 ANKRD35 ST8SIA4 SYNJ1 NUDT9 PPP2CA PPP2R5E SLC35F2 DEXI ACTG1 MBTPS1 CASP2 RUFY1 SLC36A1 LYZ NR2C2AP CCDC34 VCF2 FOXO4 TJP2 TNRC6B SNRPN STRIP1 NCOA7 MTMR3 KLHL8 GLRX NDUFA13 METTL5 TBCCD1 HAUS7 GNB2 TAP2 WDR33 RAP1B YY1AP1 SMUG1 GSDMA GAPDH RPL37A MED16 SLC39A6 ELOVL4 GZMH CASK ASAH1 POLR2A UHRF2 KDM3A WAC CNPY3 RNF145 ENPP3 RBMX2 CBX4 SGTB ACSL1 SLC35B4 PPP1R8 ADRA2A S100A12 PRKACB COPS5 TRPT1 EIF3M ZNFX1 DHX36 PRMT1 DONSON KLHL5 RUFY3 CHCHD7 WDR55 HSD17B12 LRP10 KCMF1 VRK3 TJP3 ZNF326 ISCA2 NAF1 TNPO1 MRPL12 ACP5 HAUS8 MEMO1 P2RX5 OCIAD2 FBXO5 FAM193A MAL EXT2 KLF13 PHKG2 MAGED4B ATP5MC1 UBE2N VASH1 MBP RAB8A PSMA2 SLC30A5 RPL31 CAPZA2 ZNF493 SHOC2 AFTPH ACTA2 UBE2V2 CORO2A ZNF384 GRSF1 MMP25 TMEM63B CD2BP2 CCT3 SHMT2 TDRD9 LAG3 CENPL SMAD3 STIM1 RPL9 AMFR DDX42 RSRC1 CMTM2 WASF2 DEFA1 SEC22B ZFYVE1 S1PR5 SREK1 NFKBIB ZNF146 HSD17B11 BANF1 CD55 FBRS CDC42SE2 FAM76B JAK2 HHEX GALNS QTRT2 KCNK4 DYNLL1 RFK LCN2 ARL5A TTC5 ZNF763 TARDBP CSF3R CLCN6 GTF2E2 ZNHIT3 ERI1 RAB11FIP5 PLCL1 CHD3 FBXO6 DCAF13 RNF125 GBA1 BPNT2 TENT4A BRD4 LDHB ZNF564 EMG1 VASP ARL4A NUP37 LPIN2 KRTCAP2 OSBPL8 UBE2E3 TMEM14A ARID2 NSMF RSPRY1 CDK11A KATNA1 ADA2 PID1 AP2S1 PHC2 GTF2F2 DDX60 PDHX NAA15 MED27 SLC9A9 ING3 TOX DCXR TSC22D2 MAZ GNLY NUP62 DCHS1 CCNL1 SMARCA5 BTN2A1 GUCA1B LAX1 ARPC3 PPFIA1 SPOP TMEM167A THRAP3 TSLIG3A LCMT1 CTSD UTRN BOLA2 NDUFAF2 PGK1 SIRT2 TTC1 BID EVI2B EIF3L RHOB ESRRA CORO1B LMNB1 NUDT1 CYFIP2 BCLAF1 COPS2 TGM3 GAB2 MOB4 PNPT1 DDX19A RAF1 ZZZ3 RNF11 SLC9A4 RCN1 EXOC1 NENF PPM1B TCEAL4 DENR PRPSAP1 NEDD8 SYVN1 TPK1 SIVA1 SFSWAP RPL21 RTN4IP1 EDEM2 XRN1 WDR4 NBPF20 YTHDC2 SNAPC4 CEACAM8 SIK3 MCFD2 LY6G5C OGT HECA SLAMF6 HAUS1 DICER1 TBC1D9B ZCCHC8 POLR2J3 ERGIC1 MBOAT7 MFN2 ZBTB16 TDP2 ELOC SNRNP35 GTF3A RCAN2 MAPK7 GLMN SAP130 CSRP1 RPS27A PIAS2 ARHGAP27 YPEL2 HDC GNL3 LY9 THBS3 RHBDF2 APOBEC3H NKTR TOMM5 LDAF1 MYADM GNPDA1 IFITM1 DNM1L DDRGK1 PIN1 FYTTD1 PPID PDCD7 TAF5L TOM1 POLG2 SEC24B UQCRC2 GPATCH4 AIP DEFA1B ATXN1 ATP1A1 HMG20B CHMP6 STK39 RASGRP4 IL18BP NDUFS1 BACH2 SLBP UBL7 HADHB CBX1 SPOPL SCML1 CAMP THOC2 LTO1 HSPBAP1 CRK DMXL2 PURB ADAM10 ERMN IL10RA RBM33 PGAM5 G3BP2 IFNG VKORC1 GMFG CLCN3 ZNF683 PIK3R1 DGKD SS18L1 MRFAP1L1 PROM1 ARHGAP9 MRPS11 ARF3 PVRIG SLA AKAP17A PKIA PDE1B OGDH WBP11 ANKRD27 RNGTT ARMCX2 PPA1 MARCO JAK1 GGCT GOLGA6B LTF WDR1 DYNLT2B HSP90B1 CALHM2 SPIN1 COMT LST1 EIF2S3 MTMR6 RUVBL1 TCN1 SPCS3 L1CAM KMT2C OTULIN RUVBL2 SDHAF3 FASTK DBNL CTSK GALT DENND1A NAMPT ZMYND15 ATMIN JMJD8 TSPAN31 MTA2 QDPR SECISBP2 ZMAT3 ZFC3H1 PTPN4 RPS15A TAB2 LENG8 SAMM50 CASC3 RTL5 LTB SMC3 ATP5F1D NUDC UQCRH PPP2R5C BRMS1 GOLGA8B ASPSCR1 FAM193B GOT1 UPF2 FAM117B ACOT2 SERBP1 ING5 PHF1 CYSLTR1 SUMO4 ZNF766 ITM2A CLEC10A MAX MED23 ZNF839 SLC39A11 GMPPB HPRT1 CBL GPSM3 TUBA4A LCMT2 BCAS4 LBR TLR7 C1D SH3BP2 NOC3L SMAD4 RREB1 AP1G1 GOLGA1 TGFBR3 FOXC2 PRELID1 FURIN ARID5A SASH1 CYRIB STAT1 CYB561D2 ECH1 PAFAH1B3 COPG2 WDR44 RINT1 ST3GAL5 MFSD8 HNRNPUL1 SLC16A3 ZDHHC2 TRMT2B EMC1 SNURF SLC40A1 SPCS2 ZNF428 SAR1A EPDR1 DHX9 PRKD2 HMGB1 APBA3 CARHSP1 ADO SNU13 ZNF33A RPL13 BMF THOP1 PHF20L1 TCEA1 ARPC4 SRSF5 SLC2A11 VTA1 DMAC2L THG1L GCNA VTI1B HMGB2 PPP1R15B RHEB ARHGEF3 QRICH1 NMUR1 APPL2 YIPF4 YTHDC1 LRRFIP1 DNASE2 TXNIP HDGF CTSZ PRICKLE1 LSM5 DPM3 KLRD1 IL21R ZW10 PARP6 P2RY2 BMPR1A COX5A GALK1 ARRB2 NEK1 DHPS JDP2 AFMID ATL2 ACOT9 EIF4G3 DAPK1 MAP4K3 PTPRE CSK SLC13A3 EVL HNRNPA1L2 UBA2 ZNF264 SRP54 SHMT1 CD1D FAS DVL3 CMTM7 NICN1 LRP1 ADGRG1 WSB2 FKBP2 NAP1L1 SULF2 ZMYND11 TNFRSF1B ATG4A RBMS1 THOC6 SYT15 ANXA6 SPI1 POLR3A B2M CD226 PAIP2 USP10 POLR2B ALDH3A2 HSPA5 RANBP6 RPL7A SPAG9 EAF2 NFATC2IP ITGB7 RNF150 SMC2 CCNK DDX10 SAMD9 ESCO1 SBF2 ORC5 SRSF3 TATDN2 POLR1E HNRNPH2 HLA-A HNRNPH1 PTK2B STARD7 CACNG6 DUT FAM50B CES2 UBR4 EEF1AKMT1 COX10 NT5C2 ZNF407 HNRNPUL2 IRAG2 PGD TSNAX FLVCR1 ITGAX NDUFB5 PXN RARS1 SFXN1 CHD6 TEX264 TCAF1 INPP4B HOOK1 MIA2 RPS6KA3 CAMK1 GPR137 CIRSR PIGH PSMA3 ELF2 SIRT5 WRNIP1 ARL15 METTL17 FICD CD44 TRIM65 KTN1 CEP104 BAZ1A KLF10 CD9 ZNF672 HINT2 ARHGEF19 MAFG AATF RALA HACL2 DNAJC21 CTSH SNX1 STRAP SQSTM1 NCOA1 RANBP9 CTR9 TAF1B PIK3R5 MMS19 PSMF1 CACNA1B DHFR2 CGGBP1 GBP3 ATP2A2 SPHK2 MRPL32 GPBP1L1 TCEA2 PLEKHA1 BAGE5 TPMT RDH11 SP140 RRAS2 VILL LGALS3 BAX CCDC90B ZMYM1 CAPG MPV17L THOC3 EZH2 CHN2 HOXB1 OS9 SLC35B2 FRY METTL9 LRRC40 DNAJC8 SLC45A3 EIF4H MRI1 ALG9 GOLT1B APOBEC3G XKR8 CLEC14A SPTLC1 SLC26A2 GGA3 HOPX BRWD3 MALT1 ZYX NDUFAF3 STAMBPL1 CTBP1 TBL1XR1 ARID4A OSBPL5 CDC26 PLAGL1 RIDA CDC25B ADIPOR1 DSTYK GOLGA4 ATOSB HABP4 SPN POP5 ATOX1 BRIX1 ALDOB SS18 BAK1 TMPO SUGT1 TRAPPC6A BTBD1 FLOT1 PDIA4 NAXE SORL1 PPP1CB AK3 POLR3C CD40 ATG4C PKM BFAR HAGHL PRKAG2 UTP18 PRDX2 ATP2C1 TRAF5 MPHOSPH8 NEK8 CAST NUDT21 EXOSC9 LY96 TMED2 SLC12A2 PPWD1 IL1RAP PIN4 TXNL1 DUSP28 MLLT11 ABCC1 CHM ARF6 R3HDM1 YTHDF3 SRM CLEC4C GLB1 PCBP4 CLEC7A PI3 TIMP2 ARHGAP17 ZNF365 RAD50 SON CCDC43 TCP1 FMNL1 TRAT1 RPAP2 GNB4 HBB CSNK2A2 MID1IP1 MTOR SMARCD2 EXOC8 TNFSF14 STK10 TPP2 ADGRG5 DESI2 BASP1 POLR3K TACC3 MAD2L1BP NBPF14 FOXP1 TBC1D23 RNF44 RDH13 SRSF4 CPNE3 P2RY12 POC1A JPT1 SUMO2 MRTO4 ADAM9 ARHGAP4 ASAP1 VNN2 PTCD2 CYTH3 MED15 BPNT1 ACOT13 PINK1 ELP2 ACIN1 ADPGK CFAP36 RPL7L1 ATP1B3 HOXC4 ZC3H11A HSPA9 FBXO3 YAF2 DYDC2 KYNU MYL6 TBC1D3B BCAS2 FAM234A PEX16 LIAS TAF1D PLCL2 PPIE MT1F ZMAT5 LEMD2 USP14 SEC63 ICAM2 CRTC2 GTF2H4 AMY1B TERF1 IRF4 BTN3A2 ABI1 GALNT10 RBM5 ARMC10 CD8A MADD TOMM40L RSRC2 UNC119 NAPG PRPF40A PFN1 ALG8 IP6K2 LRRC45 LAGE3 MATR3 SNRPG RRN3 PRRC2C PGS1 SMURF1 EGLN1 ARHGEF18 NUDT14 UBA6 RDH14 PTTG1IP BIRC3 APBA2 PNPLA2 EPRS1 TRIM51 TMEM176B TXNRD1 CACNB3 SLC49A4 NDEL1 GABPB2 SNN BCKDHB MLLT10 ANAPC10 TTC27 CCS LAT CTCFL LILRA2 MAP4K5 ZC3HC1 CNNM3 GSK3B GPT2 SLC25A4 MRPL27 NFRKB TPD52 MXRA7 IRF7 IPO11 DDB2 DENND3 CHCHD5 EDEM3 LNPK ZNF655 RNF135 OTULINL TSC1 MATK GCOM1 TRMT10B STK3 ZDHHC18 UBE2F STAU1 TMEM209 BLTP2 ERP29 LRRK2 ZNF350 ARPC1B CDK11B AK1 COG6 PRKDC SLC52A2 ZNF234 CHIC2 HLA-E DYNLRB1 SFTPD DCAKD SPECC1L CREB3L2 SUMF2 CD302 STING1 CCDC69 VPS16 PHF3 ARL16 MIX23 POLR3GL CROT OGFOD1 CXCR1 CCR3 PPP1R12A TMEM42 CSF2RA KPNA2 NBPF3 STRADA MCRS1 NUP54 COPS8 UFC1 SRPK2 ORM1 ARGLU1 TUBGCP5 KLHL2 TRIM24 EIF1B TLE2 PSTPIP2 P2RY10 USP6 SNW1 PATJ FRG1 SERPINI1 MRPS9 EIF5 TMEM126A PPP4R1 SLC9A6 BEX4 COA3 ACAD8 PRNP HEBP2 PLPPR2 GLUD2 FDX2 FGD2 ADCY7 TUBGCP4 SEC11C N4BP2L1 PSMA1 EXOSC10 PRDX1 TXN SRPRB AIM2 NR1D2 PABIR2 TRIM4 SMPD1 AKAP8L SELPLG TMLHE RASSF7 TCF12 LACTB IFNLR1 DCAF1 MBD2 CYB5B HMGA1 ZNF333 TMEM135 LRRC26 RPS24 MTHFD2
Column: 12985_2014_236_MOESM2_ESM.xlsx-HHvsCTR-Unnamed_1

Genes (2261): FMNL1 SEC22C LCK TCEAL4 PLEKHB2 TTC4 MRPL47 TMEM191B CIB1 CIAO2B TYSND1 SIK3 HCST ZNF426 ASNS ZC3HC1 ZNF17 TLK1 NCKAP1L NME1 UPF2 UBL3 ADAP2 GALR2 PSMD12 GMDS KCNMB1 USP8 VAMP8 PREP MYO9B SNW1 SLC43A3 RPS6KB2 PRDM1 RTN3 TBC1D9B RRP15 PPP1R15B RNF149 MED30 ZNF277 TCEAL3 BCL6B PDCD7 CD74 HOXC4 ABI1 SETX FUBP1 CEACAM8 MRPL57 ZNHIT2 MAZ GK ZC3H18 ERGIC2 LMBR1 U2AF1 PSMA6 PIN1 GNAI2 SYT15 CSNK1A1 PTCD1 NAA35 ECPAS WBP11 EMG1 TMEM167A PTGS2 RSL24D1 MANBA SPIN1 PPP2R2B SLA FAM50A MBTPS1 UBE2N FASTK SLFN11 TSC22D2 VPS33B NAA60 MEMO1 KMT5B UBE2L6 VAMP4 FKBP3 ZNF564 RYBP GPR18 CCDC43 ASAP1 MBD2 LRRK2 PUS1 YWHAG TTC7A PAFAH1B1 MSN LAG3 SMARCA5 UQCRH TAP2 RFXANK DHX37 NUP37 CCDC25 ZXDA DNAJB9 ZNF700 TLR7 SYVN1 SLC9A6 TARDBP CD226 HLA-DMA CCDC71 FOXC1 WDR26 DHPS ACP5 RANBP6 KMT2C HIP1R SACM1L SRSF3 ANKMY1 THOC7 EDEM3 RHOF OCIAD2 PIP4K2A SLC39A10 GNB5 RAB33A FAM117A NEK3 CCT7 TTLL3 CERS2 FBXO38 RFK HHEX TSLIG1 ATP5MC1 NDUFA7 EGR1 COMMD7 PAK2 BLVRB CCNDBP1 CCT3 STK10 GON4L CLTC CHMP1A ACAD8 HSPA4 SDK2 MSI2 ARHGAP9 SDF2L1 HNRNPH3 CD69 RBM33 NFATC2IP LIME1 DYNC1LI2 DNM2 LMNB1 NAP1L5 CHCHD5 RANBP10 TMED4 SETDB1 RAB1B TAPT1 CLC ZNF91 RER1 RERE ATXN2L ZNF679 P4HA1 VAMP2 GNB2 CMPK1 DBP FYN KMT2A ADGRE3 ATG3 HDAC3 RAB27A TRAK1 MECP2 PTPN4 YTHDC2 SULT1A3 MRPL36 BCAS4 CAPN15 TBC1D10B PIK3AP1 UBE4A RASGRP3 MDC1 CCNB1IP1 BCLAF1 NSD1 ARHGAP17 HNRNPC HMGXB4 ANP32A ARPC3 AFMID MED16 ATF4 PLA2G4C BUD23 UFC1 FCF1 PKN1 PTK2B HPS6 PLP2 VCAM1 PRPF39 CDK11B CENPL TM9SF4 TMEM86B TMEM154 ATOX1 SNURF RRN3 MED15 CSNK2A3 FIBP WTAP ZFAND6 SETMAR CTF1 FBXO3 SUB1 DMXL2 DGCR2 GPN2 TBP NDUFB5 MED27 RWDD2A ZC3H7A TOP1 RREB1 GBP3 CCR3 RAPGEF6 RAB12 ZNF35 UBE2F RNF125 G3BP2 CLN8 BCL7C ANKRD39 DHX36 NPSR1 PHF5A TUT7 PYGO2 POLR3H UBA2 CLASP2 FEZ1 MR1 SUMO3 MAP3K1 GSDMD AKTIP UBE2Z NAGLU AKT3 SENP7 MAN2B2 IL10 SFPQ C1D GLT8D1 DNAJB12 CWC15 RCAN2 NAXE TELO2 RPS10 DACT3 PARP3 E2F5 NUMB PIK3CD ENPP3 CTSD CLIP3 RTL8C DGAT2 XPO6 MRPL38 MS4A2 ZNF213 CFP CWC22 CD44 SLC45A3 URGCP IRF1 GATA3 LCN2 ITPK1 TSSC4 NFS1 ANKRD27 IFNG PINK1 GSPT2 RBM10 METRNL SLC16A6 CMIP RAB11FIP4 CTCFL LONP2 KATNA1 WDR54 DPP9 DBNL CTR9 KCNK12 DAPP1 RABGEF1 CANT1 TSR1 NOMO1 PEX13 EBP MTHFR PAN3 SMAP2 IDH3B EGR2 TDG STXBP5 DYRK2 NCF2 GABPB2 SLC25A20 HERPUD2 XPO4 CCAR2 TARBP2 CUL9 TPP2 NUCKS1 NEK6 ATP5IF1 CYC1 MS4A3 GUSB CHD1L PPP2R5E POU2F1 VPS13A RPL7L1 UBL7 ALYREF COPS2 MPV17L LSM6 IRF4 HNMT SMG1 CARHSP1 CCDC88B RPS24 DAGLB GLRX SUMF2 UBE2D2 N4BP2 PAQR3 ATPAF1 ARF6 PGS1 SRPK2 NUP205 TANK SAV1 RPL7 PIK3R2 CAPG AGPS THOC2 TMEM160 FAM174A PGGT1B MACROH2A1 PFN1 NGRN IRF8 ERMN IRF2 NSMCE1 UBA52 PPIB ZFAND1 TMEM135 YWHAE PTTG1 SSU72 BRD10 DCUN1D4 PPIE RAP1B SHPK RPP21 RECQL OTUD1 FBXL6 PABPC3 NHLRC2 MNAT1 STAT5A TAF6L ADCK2 SLC12A2 PPAN GLRX5 DCTN6 STAB1 MPHOSPH8 PRKDC CD58 RPL31 SFXN1 PSMC6 RPL23 HLA-F DDX41 NBPF3 RPL37A H4C12 CACNG6 CTDP1 TPRKB DCAF13 ZNF101 DENND6A PHACTR2 ACTR3 FKBP1A CDCA7 F11R POLR2F GALNT11 DDX19A DEFA1B MRPS17 GZMH YY1 ATP2A3 BAZ1A SEC11C CCDC22 CNOT8 DUSP6 RICTOR PSEN1 ARHGAP11A VPS37C MYH9 GNGT2 RASSF1 COG3 ANKFY1 RASGRP4 FLI1 NMT2 ZNF136 H4C3 CCL3L3 ZNF451 LEP NCOA1 DPM3 SP110 UHRF2 FGFR1OP2 ANKZF1 MXD4 RNF41 SORD HABP4 MAGED1 LDAF1 APH1A CENPV UBE2V2 NEDD9 GLOD4 TRPC4 POLR3B ALDOB SEC24B TFAP2A MED1 NENF DCLRE1C SRSF5 SNRPD2 TCEA2 MT1E PTGDR2 PDSS2 HMGB2 RGS1 CFAP36 NFATC1 CD320 CDKN1A ATP6V1E1 UQCRC2 PRPF3 FAM8A1 ABCA2 DSTN HNRNPUL1 CLIC3 SREK1 TAGLN PSMF1 R3HDM1 SMAD4 CDC14A BUD13 FOSB AP2S1 VWA8 SNAPC4 FBXW9 S100A12 CYP20A1 RAP1A EDEM2 KANSL1 ZNF318 ADIPOR1 THOC3 AMY1B ARG1 FYB1 RAB29 GRAMD2B TGFBR3 LRRC59 TTF1 KYAT3 TCTN1 CBX7 PABPC1 CORO2A RBBP5 E4F1 LGALS3 HPRT1 BRIX1 VAPA SNX1 ARL5A HIVEP2 LSM12 FURIN CD52 ADD3 ETAA1 SLC40A1 DDX27 ITGAX PSRC1 PHF1 SS18L1 KHDC4 RAB43 DUSP1 NHP2 ATP1B2 RPS28 PSMA2 SLC35F2 THUMPD1 FBRS SERTAD3 GOLGA8B AFF4 MT1X CCBE1 TSPAN32 MT1A PSMB6 RASSF2 OSBPL8 WSB1 SEC24A SLC35B2 KNTC1 SAMM50 WDR81 KMT2E MAPKAP1 PPP1R8 KLHL28 MMP23B BCL2A1 PRCC ARMCX2 NUDT14 KBTBD7 RPS4Y1 SPECC1L HYOU1 ELMO1 NCF4 FMNL3 SAP30L UHMK1 GUCA1B REEP6 ZIK1 MMP25 MT2A EIF4G2 CENPC MYL4 ZXDC COMT LRRC20 RAB6A MRPL14 MEFV DTWD2 RBM18 N4BP2L1 MAP6D1 TMED2 CDC42SE2 LYRM1 UBE2J1 PEX11B SPTLC1 AKAP17A EP300 LSM1 CELF2 SP140 ICOS CLDND2 SLC12A6 RPS27A DHRS9 PXN AP1G1 GOLIM4 BACE2 RUSC1 PCBD1 B4GALT7 ALPK1 RNPC3 BLTP2 MGRN1 MCL1 EEIG1 ATP6V0B COL7A1 MAGOH RHBDF2 MOB1B RAB6B CSAD TNFRSF10A CCDC12 SELENOT ATP5F1D TIAM2 PPHLN1 TRAF3 SNRNP70 SLC25A22 TIAL1 IL33R NKTR TCERG1 DDX17 GPBP1L1 ZNF513 SLC38A2 ATP2B1 ZFYVE1 PDCD2 OLFM4 TCF7L2 THOC1 IL1RAP POLR2J3 NMB HAL EXOC1 PDP1 GSK3B CBL SP1 INTS12 DNAJC8 ANO6 SLC75A1 ZNF75A ECHDC1 ADAM10 LRRC8A CDKN2C IL10RB WHR1 ZNF493 FHIP2B HUWE1 ALG2 CNFN ATP11B HAGHL DUS1L SLC15A4 CXCR1 SLC36A1 TSPAN14 COPG1 PIK3C3 VPS16 UTRN REXO4 OFD1 BTF3 TSLIG3A NCOR2 SPAST SFTPD AGMAT HMBOX1 PLCL1 TMT1A MED13L TARS1 IMMT RHOB HCCS EOMES STX5 TSC1 EPG5 SLC35A2 DUSP28 NOCT SNX29 HADHB TAF13 TGM2 CLIC4 GRPEL2 SULT1A1 SRF PEBP1 GAPDH SULT1A2 NFX1 PGAM5 SLC7A6 ADAM9 ARPC4 PDK1 UBR4 PGLYRP1 PHF19 ZKSCAN2 SULF2 KLF10 CTSS CIC LPGAT1 SUMO1 HNRNPH2 TRADD DDB2 PABIR1 RBM14 GNA12 S100PBP TMEM141 SFSWAP TSNAX NT5C2 NKX3-1 ARMC1 IFNLR1 BRD8 BTBD1 PHIP AEBP2 PTPN12 CSF3R MYADM TMEM150A RTN4 H2AC18 CCL5 CYFIP1 IL6 MRPL12 ARFGEF1 ETS1 KDM3A BRD4 CHN2 CSGALNACT2 EXOSC6 SRSF11 SLC39A3 AMY2B CCL3L1 P2RY11 GLMN RBM34 TBC1D14 ZNF33A SMARCB1 PTBP1 OPLAH CTNNBIP1 STARD3 MSANTD4 DGKD ARL6IP4 RDH14 JADE2 PRPF19 RIOK1 ABTB1 CSTF3 SAMSN1 LIAS P2RY2 ACIN1 ALDH6A1 ACAP2 UBA6 ZNF207 MIB2 ITPRIPL2 P2RY10 DDX59 RRAS ZNF507 OTUD4 CCNK LIN7C TPD52 TMEM176B CCDC92 SMAD3 CS ODC1 ADO ZMIZ2 RPA3 PITRM1 CNN3 ZNF682 BTBD6 GTF2E2 RNF40 HSDL1 HDGF CLEC12A BIRC3 CKS1B PHF3 PLCB2 SLC25A44 SMN1 SLC35H1 CD46 GBP5 PHKG2 CTDSP1 FEN1 WASL PPP1R7 CORO1C UTP18 BRWD1 PRKD2 STX3 RPN2 ARPC1B TAF9 ZNF460 GNPTAB SLC2A11 NR1D2 JMJD8 KIF21B SP3 FAM177A1 NDUFS2 MID1IP1 RPL21 HDC ZNF766 DOK2 ING3 SSH2 FGR ZNF407 TUBGCP4 PRICKLE1 ATP6V1G1 AK3 NPEPPS ADI1 GNAQ H4C14 RAB40B RPS9 CCDC91 CEP57 SS18 FBXO4 CCT6A CDKAL1 ZNF165 MEI1 TMEM101 PIGQ TIMP2 IFIT2 GCOM1 CYB5R3 UROS GATA2 KIFC1 ZZZ3 POMP INTS8 IMP4 ASB8 HAX1 LCOR PSMC1 RARS1 MME CTSH TRIM52 ATG4B MRPS18A PPP2R5C RAB24 PPP2CA ZNF264 ITM2A TNFRSF1B RBBP7 MUTYH CIRSR FOXC2 GNL3 MAD2L1 CCNY CTSZ LARP7 FAM24B MTA1 CORO7 KIAA1671 MKNK1 PPP4R3B TERF1 PLAGL1 DCAF11 ZNF7 STRBP TNPO1 TAF1B POLR2B ATXN1L TRPM2 RBM23 LACTB LDHB ORM1 PIAS1 ERBIN MGAM PLOD3 PPP1R12A PPM1K SAR1A DYNC1LI1 DCHS1 ERP29 SASH3 PRKAG2 GNPTG CES1 POLA2 EIPR1 MLF2 GRIPAP1 SNRNP48 PRKD3 ARID5B POLG2 PHC2 ZFAND3 DNTTIP1 WAPL MAP3K2 LCP1 NUP62 OSBPL2 NBL1 ZNF653 PCM1 TAPBP SHLD2 PDE4A ANKRD13C FCRL5 MRPL30 BARD1 FGA RPL14 BAGE5 YWHAQ SUPT6H ATP1B1 MPP1 ADAP1 CLN3 MAP2K7 MAN2A2 MED28 SEC16A SMAGP SDHC SMARCC2 RPL34 FCGR3A ERI3 FEM1A TRIM7 CUEDC1 POC1A CYRIB LTF HACD4 ZBED4 F3 MTF2 SLC4A2 TDP2 PPP1CB LYSMD4 TARBP1 EXOC8 LY75 MTMR4 HSBP1 MRPL37 IL18BP GARRE1 ZMYM1 CD68 TNFSF14 ADAM8 RBM25 LTV1 RNF145 MPHOSPH6 ZBTB16 TSN COTL1 H2AC17 TRIM38 CD302 KLF11 FOXP1 TBL1XR1 NXPE3 PREX1 SAMD4A RYK SNRNP35 POMT1 HSP90B1 TNFSF13B ZNF664 CCDC69 SRPRB RPL32 GPR137 RPS6KA4 MARK2 ZDHHC9 ZZEF1 RPGR NAP1L1 EXOG SRP54 EDF1 TRPT1 MSC GALNS GPC2 CD3G PPCS ZMYM3 DUSP11 TOPBP1 CD160 PNPT1 HNRNPH1 JADE1 LRRC28 PIGX DEDD HLA-DPB1 HLA-E CAMLG USP32 MITF BSCL2 TMEM184B P4HTM H4C1 ZYX IVNS1ABP MAP4K2 RCN1 RAB11FIP1 EWSR1 TUBA4A CCNG2 CRCP MRM3 RNASEH2B TRMT2B ENTREP3 ST7 APBA2 DENND1A CLEC7A ARL6IP1 OS9 GAMT PDCD10 ITGAM SMPD1 RPS4Y2 MPO ELP2 BCL11A CCDC28B AMY1C SEMG1 DNM1L ZNF333 FAM20B USF2 ATP1A1 ANXA3 PIBF1 SEC63 SLC9A1 RRAGB CR1 ARGLU1 DTD1 WDR33 ADAR NDUFS8 DENND10 TSPO MFSD6 HNRNPA1L2 PEX7 CPA3 LTA SLC30A5 SLPI EIF2S3 UBE2D4 P2RX5 MCM8 FAM193A FBXW4 ABHD17C ATAD1 PPIG WWP1 ALCAM FRG1 PRR13 LUC7L3 LRPAP1 DNTTIP2 CCL3 SMAD5 SLC25A39 RSPRY1 FKBP2 RBMX2 MAGED4B NUP85 CAMP PRIM2 ATF1 SKAP2 E2F6 HADHA LY9 DMC1 KPNA2 MGAT4B MANF TMEM63B SERP1 DDRGK1 SPRED1 SIGIRR HBS1L ZNF786 DNAJB2 CBLB DHX9 GPBP1 TRIM56 GSTZ1 DPH3 HNRNPM FLNA GNPDA2 TCAF1 RBMS1 SLCO3A1 INTS10 OSTC TMEM156 HDAC4 YBX1 ZNF526 SLC30A7 MAD1L1 NDUFA5 PRKCI SLC15A3 UBE4B APOBEC3F ELMO2 CCS ATG14 RANBP9 GTPBP4 ZDHHC18 PTPRE RHPN2 MYBPC3 LCP2 VTI1B FOXO4 CKLF MAPK9 NAA16 THBS3 SELENOS YWHAH ELANE MRTO4 MALT1 PECAM1 TMEM106B IL18RAP PDXP ARPC5L ZNF571 HACD3 SIVA1 APOBEC3H TATDN3 CHD6 PRMT1 AFTPH RPS27 GORASP1 RANGRF ANKRD20A1 DDX3Y PRDX4 THG1L PBX3 SMG7 DYNC1H1 LSM5 NOP58 LMTK3 ADA2 CNBP GAR1 LRP1 SEC61B RNF44 CES2 DVL3 CAPZA1 PARP14 DHTKD1 LENG8 AK1 FANCD2 RNF31 ABCC1 ACAT2 PIK3R5 LSP1 GOLGA1 ALPL USP10 SPATA20 CASP6 ADCY3 RRAS2 KLHL2 MOB3A OSBPL9 CIAO2A NBPF14 ZNF627 ZC3H3 NTRK1 ADAM15 HMGN2 CRTC2 DCTN1 AHCYL1 WASF2 METTL17 RPL13 WIPF1 ALG13 TMEM184C EXOSC1 NUP88 CTNNB1 CD70 CUTA CNOT9 DESI2 GDI2 WSB2 ASMTL SCD CTBP1 ALKBH3 LYRM2 SCFD1 CLINT1 SMC3 POLR3F STOM EFTUD2 WNK1 GATAD1 VASP ARHGAP27 HLA-A UBE2G1 ZNF525 CD81 DYNLT3 TACO1 TNFAIP8 KTN1 SERPINB1 SPI1 POLR1D RBM6 DICER1 NELFA LYSMD3 RAD21 MIA2 PBXIP1 PAFAH1B3 SNRPE HDAC5 PPID SUSD6 IKBKB XBP1 GZMK TMEM192 INTS1 FAR1 BOLA3 MYO1F LRP10 HBQ1 GSN NINJ2 PSMD13 QTRT2 ZNF430 DUSP2 DGCR6 ARL4C CCL4L2 RNF166 ATF6 RAB33B BCL2L13 TACC3 IL1B SORL1 MED10 EMC9 RFXAP MYL6 TTC39B LAPTM4A HOOK3 ZNHIT6 RCC1L MORF4L1 HDAC7 DNAJC2 DYNLRB1 EIF3A B3GNT8 SHOC2 HSD17B10 PSMA1 EEF1B2 DIABLO CHORDC1 RIN3 PHF20L1 SNRPF PDE8A ANKRD22 TPMT RAB5A KCNJ15 TCP11L1 ARL4A ADNP TRAF6 PLAUR ITFG2 AKNA RPLP1 ATN1 TAF1D SLC2A4RG GOLGB1 PRKCB MGLL POLR3C GPSM3 CHIC2 INTS6L TRIP12 CTSL CXXC1 CXCR2 DCAKD DLG4 GMPPB HOXB1 POU2F2 TRIT1 ZNF384 BOLA2 PAQR4 SEC14L1 PRKCA AMFR XRN1 TMEM97 RPL8 VNN2 TOMM5 ATP2A2 NDUFA12 PSMC5 POLR2A IL10RA RPL6 CLOCK HELZ CCDC90B SLC52A2 MFN2 CDC50B CAND1 ERN1 TRAF5 SLC22A15 ZMAT5 SFXN4 GCH1 SRFBP1 MATK NUCB1 GATAD2B SOCS1 MARCO KDSR ZMYND19 WDR44 MED23 MFSD8 RDH11 NAA10 CYTH1 CD164 SCO2 GCA HECA PCF11 USF1 ARRB2 MBOAT7 CCDC136 BRMS1 TBC1D10A LCMT1 IL21R PGRMC2 MKNK2 PEMT VPS26A WDR55 BRCC3 PPA1 NSMCE3 SAFB2 OTULINL SLC25A43 MTDH PYGL DENND11 HMGB1 GPR174 DUT FOXD2 RNF130 CACNB3 DCUN1D1 STAU2 ZNF500 TMED3 NGLY1 TMEM70 RSAD1 SDC4 SRSF6 RINT1 BNIP3L CAB39L IRF7 PUF60 APPL1 OCEL1 SRSF7 RBM43 ARL5B KDM3B CETN2 ISCA1 HSD17B11 TP53INP1 MT1F UBXN7 TOX PISD GPRASP1 DEFA1 ZNF593 CASZ1 OSM PLPPR2 IL12RB1 PLAAT3 ADSL EIF4E ZFYVE16 STRADB ARAP1 TAGAP LRR1 ITGA6 CTLA4 THAP12 MPHOSPH10 SEC31A EXOSC10 NPHP3 TXNL1 BRWD3 TXNIP CD4 ZNF14 ARHGEF11 NANS NXT1 DAPK1 VPS39 ZGPAT CES4A OGT ARPP19 COPS8 F5 GEMIN4 DLAT MEGF9 TRIOBP RBBP4 NUDT21 HERC1 ARHGEF1 DEFA3 PRORP NPTN CTSG AGTPBP1 GIMAP1 RNF144B SLC2A6 IPO9 ACTG1 ETFB NIP7 MAPK7 CLCN6 ARHGAP4 SH3YL1 FABP5 TBC1D2B TRAPPC1 ERCC1 ACTA2 DCUN1D5 CHERP IPO7 NME2 ENG PCCB ZSCAN21 GIMAP7 MYL6B GSDMA TRIM5 SLC25A13 PPOX HLA-G KLRC3 STRAP THRAP3 R3HCC1 FBXO46 DHRS11 TUBGCP6 EED UBL5 THOC5 COMMD1 SELENOM HSPE1 RPUSD1 ITPRID2 ATOSB CHI3L2 NAA50 SGCE BIN1 MAP3K8 CCDC50 NXT2 SERINC3 PDLIM1 AKAP9 SHCBP1 PURA GPR137B ATRIP NT5C3B CBX1 NUDC GBF1 KIF1B NELFE ST13 RASA3 ZBTB2 RPS15A TMEM185A RPL7A SHMT2 UGGT1 TENT5C NUP214 ASB3 PPIL3 CARS1 CUX1 TOX4 TFDP2 H2BC5 OSCAR CENPM POLR1E ITLN1 B2M NRGN TUBG1 FAM193B PER2 SLC44A4 RNF135 ARNT EIF5A2 SNAP23 ANAPC10 RNF7 ZNF672 HELZ2 BACH2 CAST ZFHX3 DHX58 PPP3R1 ZBTB35 CAPZB HES4 KPNA6 ZNF266 GALNT10 ACOT2 SBF2 NUDT1 SLC41A3 MTPAP HACL2 GTF3C6 RPUSD2 SLC16A12 CUL1 MIX23 SH3GLB2 OSGIN1 RAB28 WDR20 ZNF350 MAP4K5 CITED2 RNF6 WASHC4 ZNF22 ST6GAL1 VTA1 RBM26 RTTN MAGOHB SVIL EIF1AD BTN3A2 SLC2A1 PEX16 NRBP1 CDC42SE1 STARD7 ARID2 SFXN5 DHX15 VCAN NAPA PNPLA2 MCFD2 XKR8 AURKAIP1 NDUFS7 ZC3H15 ATP1B3 MRPL32 TNFRSF14 ARHGEF19 LMNB2 SF1 SS18L2 PCYOX1L CENPB KCMF1 RNFT2 PATJ KDM5D IL1R2 TDP1 MTMR3 RP2 RPAP1 PKM HAUS7 SNTB1 EGR3 MAF1 CD8B FNDC3A P2RY13 MBNL2 RPS6 DPH5 KCTD9 NOP2 SERPINI1 CASP7 CAMSAP1 EVI2A ADD1 AP2A1 PRPF38A IFIT3 RSRC1 PDE6B POTEM TMEM126A BAX AEN LMO2 CRLF3 RAD51C NME8 SPOPL CD9 NBPF20 PLEKHF1 APLP2 PSTPIP2 FRY HERC3 PARP6 TPRG1L TAF15 FCGR3B RTKN CAMK2G SLC3A2 CXCR5 ARF3 INPPL1 PSTPIP1 WDR1 CTSC RALGDS ZSCAN25 BCAS2 TTYH3 RPS3A MYNN RPL9 PSMB8 LARGE1 BATF3 PPP4R1 HSPBAP1 PPM1B CAT GMFB PRP4K CD2BP2 ADA INPP5D VAMP1 ATXN1 TBCA LYZ RASGRP1 CEACAM6 FXYD5 ECHS1 UBA3 GPATCH2 SALL3 NAPB DIAPH1 SPAG9 LRIG2 PCBP2 CHN1 ITPR3 HS2ST1 GLTP TSC22D4 VPS4A ZNF23 DYNLT2B BTLA TMEM42 GLO1 C2CD5 SRSF4 COX5A STK17B LILRA5 H2AC20 EIF6 VPS4B ATP5PB STIM1 ZNF512B ZBTB25 EVI2B DMAC2L MBNL3 GABARAPL2 RGS2 TOPORS ANXA11 RAB5C ZNF428 CD8A ACOT7 PTMA APOL2 MRPL16 NFKB1 CXCL14 LLGL1 NICN1 ZNHIT3 ERP44 MRPL11 METTL9 CHCHD7 MED7 PCYT2 EZR UBR7 WAC SCAF4 SEC24D FYTTD1 ARRDC3 CCNC CASP2 IFRD1 DGKA BAK1 CSNK1G2 NLRX1 PRKACB SIN3B TAB2 EDARADD RAN RNF121 TCEA1 ATG12 ADGRG3 PPBP GLYR1 LTO1 QRICH1 RTL5 ACSL1 SP4 TNFRSF4 MRPL27 CNIH4 SOAT1 CENATAC SH3KBP1 ESRRA SIRT2 IL17RA IKZF3 MLLT10 MTR PLCG1 TAF5L LPP MRPL17 DOCK8 PCSK7 GZMM SATB1 TSPYL5 CASC3 IL23A ADRA2A BASP1 USP6 ROCK1 BCL9L MAX FDFT1 YPEL3 ISCA2 PIGH DENND5A RASGRP2 GGA3 CDCA7L CREG1 RPL29 TBC1D3B CCDC126 CD47 RBBP8 SERF1B PEDS1-UBE2V1 ARL16 ICE1 EIF3M UBE2R2 PAK1IP1 CAPRIN2 CARD16 TMEM38B PKN2 RPRD2 TDRD9 ZBTB44 BPNT1 SLC25A3 MVB12A SIL1 APBB3 CDK10 SLC20A1 PELO MAP3K3 IQSEC1 LRRC40 TXNRD1 TSPAN17 TAF8 WDR46 SLC71A2 TPK1 PPP1R12C DCXR DEFA4 APBA3 ANAPC11 RHOT1 FLYWCH1 NUDT9 TLX2 NFKBIE ERO1A RASSF5 ZNF12 MAML1 TRERF1 DENND6B ZNF669 QKI FKTN SUMO4 KYNU ANKRD37 TOMM40L CMTM7 ATP2C1 PPP2CB CCNF DPP8 SELENON CHMP1B ADRM1 UBE3B VHL CALHM2 NLRP1 MAF ZFY USP9Y PNPLA7 LRWD1 CD55 INTS6 BMPR1A NRCAM GIMAP2 GGCT ELOVL1 DPP7 ZBTB11 PSPC1 GPR183 RPSA TIGD2 ST3GAL1 TCN1 NBPF1 SLC50A1 VAMP5 FERMT3 ZNF699 DIDO1 ZNF789 ZNF784 VPS13B PRPF40A FECH SMARCD3 JPT1 RPS29 SF3B6 PDE4B ARAP2 SYNJ1 IFI6 AZIN1 ERI1 GMFG IFFO1 PRDX5 KAT7 PIK3R1 UFM1 JUN ST3GAL2 IFNAR2 ZNF655 SLC25A42 NR2C1 OASL PPWD1 LY96 TCP1 USP14 SPCS3 PIAS2 DDA1 HK2 PSMD10 SGPP2 CYP4F3 SNRPB SFI1 CLDN23 NFKBIB LSM8 TLE5 PAXIP1 RSU1 STK35 GNB4 EIF5A SERPINB9 PCBP4 DBNDD2 EIF1AX ERGIC1 CCNL1 SNU13 GOLT1B FGD2 MYL12A PSMA3 SUV39H1 EFEMP2 TATDN2 IRF5 TMEM216 ADHFE1 H2AC25 UPRT STRIP1 BPNT2 TMEM205 CHPT1 CD40 SLC25A34 KRTCAP2 CSF2RA ETV6 CMTM2 ZFAND2B CEBPA USP49 NCOA7 TNFRSF9 PLSCR3 GNL3L GNG10 CAPZA2 SLBP SOD2 SERINC5 ZNF34 SQLE AATF ZC3H11A SLC9A4 PRRC2A IL18 GSTCD SERPINB8 TUT4 ANKRD10 SUMO2 HDAC2 UBB CANX LSM14A CTDNEP1 LRIG1 WDR74 ACSL4 DNASE2 EXOSC9 FAM50B TRAPPC2L ATP13A1 ADCY7 SLC2A8 LAX1 FCGR2A BUB3 DSE ID2 ILK TMEM128 FAM13A GAA LGALS9 NSF IQGAP1 BIN2 GOLGA6B ANKRD12
Column: 12985_2014_236_MOESM2_ESM.xlsx-HIVvsCTR-Unnamed_1

Paper: PMC4312599 (part 1 of 2)
